Gene lists read by software from the paper's tables and supplementary files (Rummagene). Names were converted to human gene symbols, whatever the organism studied; row order is not kept.

Genes (1250): FTH1, FOSB, GK, CD58, RNF145, ARPC5, IL18R1, BEST1, RASA2, ADAM17, DAD1, TSNARE1, SLC26A11, ITPK1, SLC19A1, PLEKHF2, ARLN, FLCN, TBC1D14, ZFAND3, MYD88, CCNG2, WIPF2, CEACAM3, UBE2E1, ZEB1, CTBS, PAK2, SPI1, RNF24, SH3KBP1, SLC44A2, JAML, PSMD4, CFL1, LIMK2, PSEN1, CXCL1, TREM1, CDC42SE1, ANXA3, CD93, MAML2, PDE3B, TRPM2, PDXK, LPAR2, PTPRJ, HBP1, CD55, ADD1, RGS18, FPR2, PPP4R2, PAK1, SPPL3, LAMTOR1, VSIR, KMT2E, TRAF3, RIT1, IMPDH1, SIK3, PDLIM7, GLA, SMG7, IL1R1, HLA-B, RAC1, NBEAL2, CD37, SPTBN1, RRAGD, STAT3, GRAMD1A, PPP4C, CD177, ERN1, OSBPL2, MCOLN1, DGAT2, ALPL, S100A8, TMCC3, RALGAPA2, ANP32A, RALB, UBR4, TBC1D8, ST6GALNAC3, LDHA, ARHGAP26, CAPZB, RIN3, LCP2, ACTN1, HAPSTR1, CSNK1G2, CD63, KIAA0232, TM9SF4, HDAC5, CMTM6, LAMTOR3, OXSR1, BRD4, CAB39, PTPRC, MPP1, TXNRD1, LRRK2, CYTH4, UNC119, S100A6, RFFL, MMP9, AGAP3, CLTC, PJA2, HSD17B4, NFKB1, VHL, NFAM1, KCNJ15, USF3, GATAD2B, TSEN34, G0S2, ZNF148, ARPC3, VAPA, CPEB4, SH3GLB1, BNIP3L, RHOB, MARF1, CREBBP, OAZ1, EGLN2, TFDP1, PHLPP1, ANKRD12, ZDHHC20, PYGL, SIGLEC9, CCL3, PPCDC, PRMT2IP, SKAP2, CCDC88B, ACTB, ZEB2, CCNL1, VPS37B, RAB1A, STK17B, ARHGEF1, JAK3, PFN1, JARID2, CPD, POU2F2, ROCK1, MLF2, NABP1, RYBP, CSGALNACT1, ADGRE5, DIAPH1, CAMKK2, BIN3, RGL2, RNF167, ARL8A, LILRB3, EXOSC4, PPIF, IL1R2, VPS26A, DDIT4, OAZ2, CAPZA1, FAM53C, RABAC1, MAP1LC3A, TUT7, THRAP3, UNC13D, ASAP1, SASH3, TBC1D15, MEF2D, ACSL5, S100A4, FLNA, RAPGEF6, NFKB2, FPR1, PI4KA, SERINC3, WAC, MAP2K1, ATP6V1H, GBA1, HEBP2, CREM, FLOT1, MYO9B, WWP2, STK17A, LILRA2, SLC25A37, MYL12A, DTX2, PAG1, CKAP4, CSK, USP32, GPR84, EFHD2, ALPK1, IL1RAP, B3GNT8, GNB2, PTPRE, UBE2M, SH3BP5, ARHGDIB, TM2D3, ARF4, PLEKHM2, GNAI3, SELPLG, ARL5B, CELF2, IRAK1, PLK3, MAP4K4, CPQ, IDS, GRK2, IP6K1, IFI30, HECA, SLK, GNPDA1, S100P, IQSEC1, PRR13, ARL11, SLCO4A1, USP15, CHMP2B, ATG7, SLC15A4, PPP6R3, GRINA, SIGLEC14, RAP1GAP2, GBE1, ZFAND6, SULF2, ZNF292, TALDO1, HLA-C, MCTP1, CCL3L1, STX4, EGLN1, ZNF281, MBOAT7, ARAP1, PLEK, ITGA5, NPEPPS, P2RX1, GLUL, TNFRSF14, EVI2B, CKLF, MAPK13, ZNF438, FGR, ATP11A, MAP3K20, ARHGAP45, RHOA, RTF2, NCF1, TGFB1, SLC39A8, TPP1, CXCR1, BABAM2, EDN1, DNAJB1, PIK3R5, GNG2, TMOD3, SLC11A2, HSPA6, GSTO1, OSM, BTBD19, ARHGAP30, HIVEP1, ITPRIP, EP300, ATP6V1E1, NUP58, HRH2, APLP2, RAB21, ACVR1B, GCLM, ARRB2, GLT1D1, NFE2L2, FLOT2, MAPK1, PIK3CB, KIF1B, OSTF1, ETS2, KREMEN1, ATP2A3, PLD1, SLC7A5, CD22, CSNK1D, PPP1R15A, NEDD9, RAF1, ZNF429, SPDYA, GRK6, CAPZA2, ZFC3H1, AFF4, HK2, FTL, NBPF19, MYL12B, ASAH1, PFKFB3, AFTPH, CHD2, ATP13A3, LGALS3, AVL9, TSPO, SLC9D1, NDE1, FCER1G, AREL1, SLC45A4, IPO11, TMEM91, CYFIP2, ATP6V1B2, ABTB1, SLC6A6, VAV1, EIF1B, CLEC2B, TMEM154, CD53, AKNA, NR3C1, GAB2, ITGAM, SEC22B, GNAI2, BCL6, IGSF6, YTHDF3, NEU1, PIK3CD, PPM1A, SOD2, TMBIM4, OSTM1, WASHC2A, CMTM2, ATP6V0E1, ENO1, IL1B, MSL1, AQP9, RNF10, ZDHHC18, GPCPD1, GRB2, WBP1L, NLRP3, BCL2A1, JAK1, PSTPIP1, DOCK2, RIPOR2, GNAS, ANKUB1, ARL6IP5, SHKBP1, HNRNPH2, ACTR3, CCDC93, STK4, RAB32, ITM2B, MEGF9, SNAP23, P4HB, RLF, LAT2, HMGB2, PSAP, LAPTM5, STK10, CRTC2, IFNGR2, ZDHHC19, ZFP36L1, TPST1, AP5Z1, PCNX1, WDFY3, TLN1, BRI3, P4HA1, TPT1, S100A12, IER3, FOS, CLIC1, MTHFS, EPHB1, MAPK6, CRISPLD2, USB1, DNAJC3, MBP, ST3GAL6, AGO4, MCTP2, EPG5, PRKCB, RNASEK, PIM3, FOSL2, H3-3B, COXFA4L3, KMT2C, TMEM127, UPP1, IRAK3, METRNL, TMEM120A, FBRS, NBPF14, QTGAL, SERPINA1, IL2RG, NFAT5, NQO2, CFLAR, ADNP2, GPSM3, TNFAIP2, RBM23, DYSF, UBC, SLC16A3, OSBPL8, LYST, RNF141, RNF130, LRRFIP1, AGO2, UBALD2, ORAI3, GLTP, MGLL, MED13L, ATG2A, PTK2B, SNX27, MAP7D1, HSD17B11, EIF4E3, SIGLEC5, RCOR1, TANK, PDE4B, ALOX5, GDI1, UGCG, H3-3A, IFRD1, TMCC1, PACS1, C9orf72, PGD, PRKCD, TET3, POLR2A, CSF2RA, MYH9, DEDD2, ARIH1, ABHD5, TBC1D2, DOCK5, TET2, C5AR1, GAS7, ADGRE3, MBD5, SEC14L1, TRIB1, WIPF1, CAP1, EIF1, ANPEP, QTMAN, LPGAT1, BID, JMJD1C, AGFG1, SF3A1, HSPA1A, NIPBL, RASSF3, FNDC3A, TBC1D7, DNAJC5, ZFAND5, PELI2, SAMSN1, EPS15L1, VPS13B, SMIM29, ATP6V1C1, CTSD, YIPF3, PLEKHB2, NINJ1, ADORA2A, EGR1, SYK, ATP6V0C, B2M, KRAS, SEC62, ATP6V0D1, B4GALT1, S100A9, PDPK1, IFNGR1, ITGAX, CCL4L2, POLR2J, COTL1, ADGRE2, INSIG1, GATAD2A, CSTB, OGA, ACTR2, KLF7, RNF144B, RHOG, ARFGAP3, FOXO3, RXRA, RAB2A, PLAUR, GNAQ, EGR3, RAPGEF1, CPPED1, SMCHD1, MAFG, S100A11, ZFP36, ANTXR2, LIN7A, PPP1R15B, SIPA1L1, LRP10, PGS1, ATP6V1D, BTG1, ABHD2, DNTTIP2, DBNL, CFP, ARID3A, TGIF1, IGF1R, TOM1, PHF21A, RGS2, PKM, TIMP2, CWC25, SYNE1, RAP2C, ANKRD13D, ACAP2, PLIN5, ATXN1, TAB2, ETF1, PICALM, JUNB, STEAP4, STAT5B, MBD6, KRT23, NFYC, LIMD2, KLHL21, PROK2, POR, LRRC25, TDP2, NFKBIB, PHF20, STAG2, MKLN1, MAP3K5, CLCN7, SUPT6H, SLC9A8, HIF1A, MAP3K8, ICAM1, DENND5A, BLOC1S1, JMJD6, PSTPIP2, CR1, FGD4, UBE2B, LY96, CCND3, MECP2, FCHSD2, PHF20L1, TPK1, CYTIP, ICAM3, CDK14, SKIL, ASPH, CD300A, AKIRIN1, DTNB, RANBP2, FBXO11, CBL, TPST2, MARK3, EHD1, SVIL, TSG101, DAZAP2, FCAR, CDC42EP3, CDKN2D, RB1CC1, CXCR2, AMN1, PGK1, CREBRF, PPP4R1, ANXA11, TBK1, ACSL1, DENND3, MAP2K3, VPS18, DUSP1, TPM3, PRDX5, PTPN12, PLXNC1, CREB1, NSMAF, HMOX1, ECE1, UBXN2B, ARFGEF1, VOPP1, C1orf122, PIK3AP1, TSPAN14, ACTG1, CUL3, GPR160, CD14, ARPC2, KLF6, DUSP16, ELF2, USF2, PLEKHM3, STXBP5, BOD1L1, HCLS1, LRG1, PPP1R18, ATP6V1A, VNN1, ELL, GOLM2, GAPDH, AP1G1, EMD, LTB, ENSA, KIAA0319, CARD16, RASSF2, CHST15, GPR108, PPP3R1, CTDP1, TECPR2, HYCC2, ELL2, IL18RAP, RAB1B, FAM151B, YPEL5, ADCY3, NINJ2, SGTB, ZC3H12A, RAB20, SBNO1, LAMP1, PER1, DHRS7, OS9, VPS4B, MCEMP1, TMEM71, KATNBL1, FKBP5, CSRNP1, SLC12A6, NCF2, IRF2BP2, PLAU, USP10, NPL, PLEKHO2, TBL1X, FAM50A, RAB5A, USP9X, FOLR3, RAB5IF, ADAM10, ANKRD13A, QKI, VPS9D1, TNF, NBPF26, MXD1, FNDC3B, FAM107B, LBR, PXN, NFKBIA, MTPN, OSER1, YWHAZ, RAB11A, CCL4, TCIRG1, FBXW7, MYLIP, CXCL8, CYSTM1, RNF13, SLCO3A1, CTBP2, IER5, MYADM, GSR, TPI1, XPO6, ARL8B, CCDC69, UBE2D1, ADGRG3, SIGLEC10, UBE2R2, RP2, ZHX2, NRDC, SAMTOR, LASP1, IL4R, NSMCE2, UBAP1, RHOQ, GMIP, CHMP2A, PPP3CA, SIPA1, TRAPPC5, PHC2, ARHGAP9, CDC42, DDAH2, MGAM, CCNH, LIMS1, ITGB2, RAB11FIP1, ACAA1, CLIC4, MID1IP1, APBB1IP, CASC3, CTSA, BRK1, CSF3R, TMSB4X, IPMK, IQGAP1, PREX1, COP1, IER2, PELI1, PLPP3, MICU1, RENBP, MTMR3, ERGIC1, GMFG, RABGEF1, NUP214, LMTK1, ARPC4, LST1, NDRG1, OTOA, CSGALNACT2, CUX1, PTGS2, CSF1, USP4, CNST, SLC3A2, NLN, RGS19, MAML3, SLC43A3, GRN, AMPD3, ARHGEF2, ALDOA, RAP1B, TNIP1, RTN4, TYROBP, EYA3, ZBTB1, UBE2H, SIPA1L2, MAEA, IL17RA, SNAPC1, ST3GAL2, BASP1, GABARAPL2, SPOPL, PLEKHG2, XBP1, EAF1, HDAC4, MARK2, SH3BGRL3, MIMS1, CCNI, KDM6B, LAMTOR4, ATP6AP1, TANC2, WAS, KIAA0825, SH2B2, TIMP1, SLPI, ZSWIM6, JUN, GYG1, SP3, PAFAH1B1, TES, LDLR, PTEN, LATS2, LAMP2, CST7, GSK3A, LCP1, SORL1, CHST7, SMARCD3, NIN, MTF1, CXCR4, VASP, PRDM2, PACSIN2, SOS2, RNF185, NCOA1, CDK5RAP2, KAT6A, HNRNPC, TSC22D4, NCF4, PADI2, GNA15, SAMD4B, ARAP3, FMNL1, TLK1, VNN2, FBXO38, RALGDS, MAPK14, LYN, MNMIP1, ZNF267, BORCS5, MSN, ARHGAP15, RNF149, CHMP4B, SMAP2, DYRK1A, IGF2R, KLF2, RAD23B, CNN2, MOB3A, E2F3, PNRC1, TRAF1, KIFC3, ATP11B, RAC2, TFE3, TAF10, MANBA, PPT1, VPS8, SGPP2, IRAK2, SBNO2, HLA-A, ZSWIM8, SLC25A13, FNIP1, DTNBP1, CNBP, KDM3A, CYBA, ANXA5, MYO1F, TRIM33, UPB1, RAB8B, FYB1, PIM1, ATP6V0B, CAMK1D, CYP27A1, SIRPA, SNX8, GNB1, SLC15A3, HLA-E, DHX34, MAN2A2, C18orf32, ZFYVE16, PPP1R12A, SAMD8, MCL1, REPS2, TGFBR1, NUMB, CD83, INPP5A, CHIC2, GCA, RILPL2, WBP2, N4BP1, SAT1, MIDN, KCNAB2, CHMP3, GABARAP, SGK1, LSP1, DSE, ZNF710, PTPN6, IL6R, STK40, AGTRAP, PGGHG, HPSE, PAM, DUSP2, ANKHD1, HSPBAP1, QPCT, GPAT4, RC3H1, TMEM184B, BTNL8, SLA, TLE3, TNFRSF1B, FGF13, YPEL3, PILRA, ADIPOR1, NOP10, TOMM40L, SLC38A2, TNFSF14, ST3GAL4, TOLLIP, DOK3, ZNF316, IFITM1, SRGN, PLEKHM1, FGD3, CXCL16, HERC4, PPM1F, SPACA6, TNFAIP3, TNFAIP6, RRAGC, SDCBP, B3GNT5, SRPK1, UBTD2, TBXAS1, R3HDM4, MYL6, GIT2, PPP1R3B, RAB7A, TG, ORAI2, VIM, UBASH3B, LPCAT1, ALOX5AP, RAD21, FCGR2A, EPB41, CDA, WASHC5, DSC2, MKNK1, AGTPBP1, RBM47, BHLHE40, LITAF, IL10RB, BRAF, ARHGDIA, CD48, AHCTF1, WDR1, METTL9, TUBA1A, SYAP1, SNN, NUP98, AMDHD2, HOOK2, CD44, WTAP, VMP1, ZYX, SRXN1, BIN2, MAFF, EVI2A, SCARF1, ADM, CD82, JUND, CXCL2, VPS13D, NFIL3, RASGRP2, KCTD20, CREB5, NFKBID, KDM4B, PPP1CB, BCL3, TPD52L2, ATG16L2, CCDC71L, DOCK4, IRS2, MAST3, PNPLA8, FRAT2, STXBP2, TKT, GOLGA7, PTGER4, GABARAPL1, ITSN2, PIAS1, SH2D3C, MAPKAPK2, CYP4F3, ARB2A, IFITM10, PADI4, RAB27A, CEBPB, PI3, SQSTM1, TMEM273, SLC2A3, CORO1A, SFT2D1, KDM3B, FKBP8, VEGFA, CLEC4E, PAN3, ARPC1B, SLC11A1, NFE2, NAIP, RAB10, PISD, TLR2, BST1, SSH2, CYB5R4, PDE2A, TPRA1, USP3, NOTCH2, WASHC2C, RBKS, SERINC1, PTAFR, CCL20, MARCKS, RALBP1, SNRK, PPP2R5C, SRA1, BANP, MMP25, DPYD, MAP1LC3B, SLC7A11, ERBIN, ATP2B1, MLLT6, PLCG2, STX3, APOBR, KLHL2, SHOC2, RAP1A, HIP1, HPCAL1, ARF1, IVNS1ABP, KCNE1, FERMT3, WDR26, CRK, RARA, RASGRP4, TSC22D3, GTF2H1, ZBED11, RTN3, MAP3K2, MAP3K11, ADAM8, SBF2, CCRL2, FBXL13, WNK1, DNM2, RGL4, CLN3, NOTCH1, NBN, IFITM2, CYRIB, NAMPT, UVRAG, SPAG9, RELB, REL, RALGAPA1, AZIN1, ALDH1A2, RELT, KLHL24, LTB4R, NFKBIZ, ARHGEF40, PLIN2, PXK, HCK, RFX2, AKIRIN2, FGGY, PHACTR1, FBXL5, BNIP2, ITGA7, PLP2, SIRPB1, CEBPD, TAGLN2, MKNK2, SUSD6, QSOX1
Column: 41392_2024_2093_MOESM2_ESM.xlsx-Table_S5_Sheet_3-names

Genes (305): CD69, BTG2, NFKBIZ, SLC25A37, SLAMF7, GPR183, CHMP4B, FOSB, ZFP36, GCH1, MCL1, ANXA2R, DUSP1, PPIF, RNASE2, PLEK, GK, RNF145, LIMS1, KCNK13, NFKBIA, CXCL8, CALHM6, EIF1, OTUD1, PABPC1, ENO1, PHLDA2, PPA1, CSF2RB, LONRF1, EIF1AY, MYOF, KDM6B, CCL4, IRF1, EGR3, S100A4, SIPA1L1, PTGER4, VCAN, GNG10, PTPRE, RIPOR2, FCGR3B, ZNG1E, KLF4, ZC3H12A, ETV3, REL, ELF1, RNF19B, TPI1, HS3ST3B1, ACSL5, CXCL11, GPR84, S100A12, EEF2, ART3, ARFGAP3, RGS1, PIK3AP1, OLR1, ATP5F1E, ATP13A3, ZNG1A, LCP1, B4GALT5, SCARF1, IRAK2, LDLRAD4, BCL2A1, IER3, VASH1, NFKBID, STK38L, GBP2, EGR2, DNAJB1, SPP1, IDO1, MAFF, LDHA, HCAR3, FCHSD2, H2AC19, CDK14, RBFOX2, ITGAM, ATF3, EEIG2, ITGAX, TFEC, HBEGF, NR4A3, CXCL10, HOOK2, WARS1, TNF, GBP5, RFX2, H3-3B, SLC2A3, CLEC4D, TET2, RABGEF1, CCRL2, CXCR4, NDRG1, TAGAP, IL1B, HIF1A, LITAF, FOS, SLC39A8, DDX3Y, DEK, CRISPLD2, ELK3, BNIP3, G0S2, CD44, CARD16, CEBPB, ESYT2, NLRP3, HLA-DRB5, TRAF1, INSIG1, GAREM1, P4HA1, ZMIZ1, SERPINB1, PTGS2, DDIT4, CLU, IFITM2, ARLN, CCR2, NR4A1, IVNS1ABP, RALGDS, PER1, ALDH1A2, HIVEP1, ARL5B, AKT1S1, STX11, CD48, EHD1, ACSL1, LAMP3, CREB5, KLF2, BAZ1A, CCL7, FNDC3B, RASGEF1B, SNX9, USP9Y, GBP4, DUSP5, CCL3, ACOD1, DENND4A, IL1RN, CLEC5A, CCL4L2, MARCKSL1, ICAM1, APOBEC3B, TSC22D2, PLAUR, RBM47, TRIB1, WTAP, UBTD2, RHOQ, UTY, NR4A2, NEDD9, NFE2L2, BCL3, BCL6, CKAP4, AQP9, BEST1, KYNU, SIGLEC5, JUND, TLR2, ADAM19, GBP1, SOD2, CFLAR, SNX10, CD93, FLT1, IFNGR2, PLXDC2, ASAP1, S100A8, CTNNB1, TNIP3, RNF144B, ALDOA, TPM4, SLC7A5, RELA, FHAD1, RASSF5, CXCL9, NAB2, CYBB, PNPLA8, SIGLEC14, SRGN, ADCY3, NBPF26, ITGA4, TAGLN2, OAS3, SOCS3, MCTP2, RHOB, ARF6, TPT1, VEGFA, OSM, ATP6V1B2, JUNB, TNFAIP6, USP12, FCGR2A, SIK3, COTL1, NAMPT, RIPK2, BACH1, COXFA4L3, TGFB1, SLCO4A1, DOCK4, HIVEP2, DEFB1, TSC22D3, JAK1, JARID2, CXCL2, EREG, ARHGAP31, LDLR, GNA13, HSPA6, TNFAIP3, GSTM1, DRAM1, TNFAIP8, ECE1, ZNF267, ATP2B1, BHLHE40, LRRK2, KCNJ15, PGK1, NFKB1, KCNN4, IRAK3, GAPDH, ETS2, EGR1, MIF, ELOVL7, KLF10, SERPINB9, CSRNP1, PNRC1, APOO, S100A9, SPAG9, TNIP1, DDX21, LCP2, AK4, FPR1, PELI1, CD83, HLA-DQA2, IER2, IL1RAP, H3-3A, RGS2, CCL3L1, DENND5A, KCNJ2, PADI2, RGS10, PRDM1, TNFAIP2, DUSP2, ERO1A, SGK1, PTPN1, RGCC
Column: 41392_2024_2093_MOESM2_ESM.xlsx-Table_S6_Sheet_2-names

Genes (371): RACK1, BCL2A1, BTBD19, MIF, SRGAP1, MAP2K3, LDLRAD3, P4HA1, FPR1, IRAK2, RALGDS, SH3BGRL3, MAP3K5, EEF1G, CXCL8, SMARCD3, TBXAS1, MKKS, CCL4, IL1B, JUND, DUSP2, ZFP36, CD69, PMAIP1, CCL20, AHNAK, NRGN, FGR, RBFOX2, ST6GALNAC3, TNIP1, NFKBIA, DNAJB1, VASP, PHLDA1, STK26, NME1, PTGER4, SMAD7, PRKCH, TNFAIP3, SNX9, ICAM1, LCP1, NEDD9, PPP1R15B, ARHGDIB, JARID2, ALDOA, CKAP4, MYADM, SH3BP5, PDE3A, RNF145, CPD, NAB2, RIPK2, ADCY3, SLC2A3, WTAP, HCK, LIMK2, ASAP1, CCL3, CYP1B1, AHR, NDRG1, VEGFA, ATP2B1, TPT1, CDA, SLCO4A1, INSIG1, CRISPLD2, ARFGAP3, IER2, BCL3, CCL4L2, EREG, BID, SLC16A6, IL1R2, HOOK2, TNIP3, ETV3, S100A4, PPP1R15A, FYN, CXCL1, IRF1, PGK1, GPR183, SLC25A37, YBX3, TNFRSF10D, JUNB, PER1, AMPD3, MAML3, FCGR2A, ATP13A3, BEST1, RILPL2, DPYD, SOD2, GBE1, DUSP6, OOEP, DENND4A, SLC7A5, PHLDA2, ART3, KLF9, RHOQ, DDX3Y, CLEC5A, BACH1, IL6, GNG2, ITGB2, KREMEN1, EIF1, DDIT4, CROCC, NTSR1, TPST1, HIF1A, MCL1, PLAUR, NCR3LG1, GNG10, NAMPT, SPAG9, MCTP2, HLA-G, ACTB, KCNJ2, MIMS1, DENND3, KYNU, PABPC1, LCP2, DPH1, FNDC3B, SCARF1, NUMB, TAGLN2, ANPEP, ITGA4, ACSL1, FAM107B, RIPOR2, SLC39A8, RRP12, SERPINB1, CXCL3, PID1, H1-4, GNA15, HIVEP2, EHD1, PI3, MYH9, LIMS1, CD44, PLEK, CORO1A, SLC35F1, TOM1, IL1RN, EAF1, IL1R1, BHLHE40, SLC25A5, TTC39C, S100A8, CLU, RABGEF1, DUSP1, CDK14, ANXA2R, CXCL2, AREG, RAC2, FLNA, YBX1, RGS2, IER3, U2AF1, BATF, HS3ST3B1, CLEC4D, LOC102724594, MIDEAS, NFKBIZ, CYP51A1, CCL3L1, ASPH, ZC3H12A, SDC4, BCL6, ACOD1, RNF144B, KLF4, UPP1, SPP1, RASSF2, DDX21, FLT1, SIGLEC10, SLCO5A1, ADAM17, TPM4, CYBB, NLRP3, TRMT6, FOSB, ELK3, UBA52, EEF1B2, NFKBID, TLR2, CD83, KCNJ15, FCAR, PSTPIP2, TNF, ELOVL7, SIGLEC14, KDM6B, CCL7, ACSL4, PATL2, TNFAIP2, PLEC, CCNL1, IFNGR2, JUN, APOBEC3B, TNFAIP6, AQP9, THBD, SNAI1, NFKB1, LITAF, ERCC1, ITGAM, CSRNP1, ANKRD28, APOO, RBM3, HMOX1, EGR1, NAA10, TEX14, PNRC1, TGFB1, KLF2, GPI, ATF3, TAMALIN, IVNS1ABP, LOC102724023, CEMIP2, FKBP5, WDR74, ZMIZ1, ARHGAP31, STEAP1B, TIMP1, VCAN, S100A12, ENO1, ID2, ZNF316, NR4A1, IRAK3, TAGAP, RFX2, GBP2, PNPLA8, OSM, ECE1, HNRNPA2B1, RGCC, SH3PXD2B, TOMM6, RASGEF1B, STEAP4, F13A1, AK4, MSN, PIK3R5, NOCT, BNIP3, IL1RAP, TRAF1, ALCAM, MAP3K20, SAP30, PNP, SERPINB9, CCR2, KLF10, JAK1, GADD45B, G0S2, B3GNT5, OTUD1, ETS2, SOCS3, PRDM1, POU2F2, NME2, ABCE1, TSC22D3, ARMH1, BTG1, VASH1, LDLR, REL, HCAR3, S100A10, TP53BP2, ZNG1E, TRIB1, CD93, PPIF, PKM, KCNN4, EGR2, SEMA6B, TNFSF14, EGR3, RNASE2, RHOB, GK, FTH1, IRS2, H3-3A, MAFF, FOS, HBEGF, NR4A2, GAPDH, UTY, HIVEP3, ACSL5, PLK3, MCF2L2, ADORA2A, SQLE, PTGS2, GRAMD1A, DENND5A, S100A9, HCAR2, ARHGAP24, PRR16, SLC25A6, HNRNPU, SGPP2, TNFAIP8, CD55, BTG2, PHACTR1, COTL1, PELI1, EEF2, LDHA
Column: 41392_2024_2093_MOESM2_ESM.xlsx-Table_S6_Sheet_3-names

Paper: PMC11701081 (part 2 of 2)
